Source: Rummagene, which extracts columns of genes from supplementary tables. Genes are given as human symbols even where the study used another organism, and not in the table's order.

Genes (15): ACVR2A ARHGAP5 BRCA1 CADM1 CAPRIN1 CBL CD28 CDC42 ERBB4 GAB1 IGF1R MAP3K7 NFAT5 PTEN SMAD2
Column: pharmaceuticals-14-00008.nxml--Target_Gene
Caption: cells (highlighted in Table 3). Predicted target genes were generated from the dysregulated miRNAs (**Table 4**)  List of epithelial-to-mesenchymal transition (EMT)- mesenchymal-to-epithelial (MET) gene primers used in qRT-PCRHousekeeping Reference GenesACTBEpithelial genesE-cadherinOCLNMesenchymal GenesSNAILSMAD4VimentinZeb2Multidrug-resistant-ABC Transporter GenesABCC2ABCG2ABCA3Cancer Stem Cell GenesALDH1A1CD44DNA Repair Genes (TaqMan® Probe)PARP1PARP3MLH1CCND2

Genes (13): ABCA3 ABCC2 ABCG2 ACTB ALDH1A1 CCND2 CD44 MLH1 OCLN PARP1 PARP3 SMAD4 SNAI1
Column: pharmaceuticals-14-00008.nxml--Genes

Paper: PMC7824212
